Paper: PMC3878911
Source: Rummagene, which extracts columns of genes from supplementary tables. Genes are given as human symbols even where the study used another organism, and not in the table's order.

Column: v1.xml-Table_1-Human_gene
Genes (11): ARID1A ARID1B PBRM1 REST SMARCA2 SMARCA4 SMARCB1 SMARCC1 SMARCC2 SMARCE1 SS18L1

Column: v1.xml-Table_1-BAF_subunit
Genes (8): ARID1B PBRM1 REST SMARCB1 SMARCC1 SMARCC2 SMARCE1 SS18L1
